Gene lists read by software from the paper's tables and supplementary files (Rummagene). Names were converted to human gene symbols, whatever the organism studied; row order is not kept.

Genes (7): GNA11, AIRE, GATA3, ACADM, CASR, PTH, TBCE
Column: v1.xml-Table_1--Gene

Paper: PMC6233988
